Gene lists read by software from the paper's tables and supplementary files (Rummagene). Names were converted to human gene symbols, whatever the organism studied; row order is not kept.

Genes (22): AIRE, AK2, ATP6AP1, DDX41, DNAJC21, DOCK8, IL12B, IL17RC, JAGN1, NLRC4, NLRP1, NOD2, NOP10, PEPD, PNP, PRF1, RIGI, RORC, SP110, STAT4, TMC6, TPP1
Column: cancers-17-03756.nxml-Table_2-Gene

Paper: PMC12691255
